Gene lists read by software from the paper's tables and supplementary files (Rummagene). Names were converted to human gene symbols, whatever the organism studied; row order is not kept.

Genes (78): ACTA2, ATM, BAG6, BDKRB2, BRCA1, BRCA2, CASP9, CCAR2, CCND1, CCNO, CD74, CDK2, CDK5, CDK7, CDKN1A, CHEK1, CHEK2, COPS2, DDB1, DDIT4, DDX39B, DFFA, E2F1, EGFR, ERCC4, ERCC8, HMGB1, HUS1B, IFI16, JUN, KAT5, KDM1A, KPNB1, LIG3, MAPK8, MLH3, MNAT1, MSH2, MSH6, NBN, NEDD8, NEIL2, PARP1, PGAP2, PMS1, PMS2, POLD1, POLD3, POLE, POLR2H, PSMD10, PSMD14, PTTG1IP, RAD23A, RAD50, RBX1, RFC5, RPA1, RPS3, SETMAR, SIRT1, SLF2, SPRED1, SPRED2, SYF2, TAF9B, TBP, TEX15, TFDP2, TP73, TRIM28, UBA7, UBE2B, XPA, XPC, ZBTB1, ZBTB32, ZNF385A
Column: mmc3.xlsx-Table_S4_DNA_damage_gene_sets-Unnamed_2
Caption: Supplementary data 3

Genes (76): AEN, ATR, BCL2, BLM, BRCA1, BRCA2, BTG2, CASP8, CD44, CDK7, CDKN2A, CETN2, CHEK1, CHEK2, CNOT3, CNOT4, CSNK1D, DDB1, DFFB, DTL, DYRK2, ERCC1, ERCC8, FANCC, FDXR, FIGN, GTF2H3, GTF2H4, H2AX, KDM1A, KPNA1, LIG1, MAPK11, MBD4, MESP1, MGMT, MPG, MSH5, MSH6, NEK11, NUDT16, OTUB1, PARP1, PCNA, PLK3, PML, POLA2, POLD1, POLD3, POLE4, POLR2A, POLR2D, PPM1D, PSMD14, RAD21L1, RAD9B, RBBP8, RFC3, RNASEH2B, RPA1, SENP2, SHISA5, SIRT1, SKIL, SMC1A, SNW1, SPRED1, THOC1, TMEM161A, TP73, UBB, UBC, UBE2N, XPC, XRCC6, ZNF385A
Column: mmc3.xlsx-Table_S4_DNA_damage_gene_sets-Unnamed_3
Caption: Supplementary data 3

Genes (76): ABCB1, ATM, BTG2, CASP3, CASP7, CCNO, CD44, CDC25A, CDKN1A, CDKN2A, CHEK1, CHEK2, COPS4, CPAP, CUL4A, CUL4B, DDB2, DDX5, E2F1, EHMT2, ELL3, ERCC1, ERCC4, ERCC8, FEN1, H1-0, H2AX, H4C6, HIC1, HIPK2, KDM1A, LIG1, LIG4, MAPK8, MDM2, MLH1, MUC1, PAX6, PHLDA3, PLA2R1, POLD1, POLD3, POLH, POLR2G, PPIE, PPP2R3B, PPP4C, PRKAG2, PSMD10, RAD23B, RAD51, RAD51AP1, RAD9A, RBBP8, RBM38, RBX1, RNF169, SFN, SFR1, SIRT1, SLX1B, SLX4, SMUG1, STAG2, TAF9B, TAOK3, TMEM161A, TNF, TNFRSF10A, TP53, TP73, UBA52, UBB, UBE2N, XRCC4, XRCC5
Column: mmc3.xlsx-Table_S4_DNA_damage_gene_sets-Unnamed_4
Caption: Supplementary data 3

Genes (79): ABL1, ANKRD1, APAF1, ATM, ATR, ATRX, BARD1, BAX, BCL2L12, BCL3, BRCC3, CCNG1, CCNH, CCNK, CD74, CDIP1, CDKN1B, CECR2, CHEK2, COPS5, CSNK1A1, DDB1, DDB2, ERCC1, ERCC2, ERCC3, FAAP24, FBH1, FIGNL1, FOXO4, GML, H1-2, HMGB2, KDM1A, MAD2L2, MDM2, MLH1, MMS19, MORF4L1, MRE11, MSH5, MSX2, MUC1, MYBBP1A, NEIL3, PALB2, PARP1, PARP2, PCNA, PGAP2, POLD2, POLE3, POLH, POLQ, POLR2E, PSMA8, RFC4, RNF169, RPA1, RPA3, RPS27A, RPS3, RPS6KA6, RRM2B, SFRP2, SLX4, SMUG1, SNAI2, SPRED2, THOC1, TIGAR, TONSL, TP53RK, TSC2, UBE2B, UBE2V2, XRCC1, ZNF385A, ZRANB3
Column: mmc3.xlsx-Table_S4_DNA_damage_gene_sets-Unnamed_5
Caption: Supplementary data 3

Genes (80): APEX1, ATF2, ATM, BAX, BCL2L12, BRCA1, CBX8, CCAR2, CDK9, CDKN1A, CDKN2AIP, CNOT12, COPS7A, COPS7B, CUL4A, CUL4B, DDB2, DNA2, DROSHA, DYRK1A, EEF1E1, ENDOV, EP300, ERCC1, ERCC2, ERCC3, FAAP100, FAS, FGF8, FOXN3, H1-0, H1-3, H4C2, HMGB1, HMGB2, IGF1, LIG1, MLH3, MUC1, NABP1, NBN, PARPBP, PMAIP1, PMS1, PMS2, POLA1, POLD3, POLE, POLE4, POLQ, POLR2I, POLR2J, PPP4C, PRKDC, PSMA8, PSME4, PYCARD, RAD18, RAD23B, RFC1, RPA2, RRM2B, RRN3, RTEL1, SIRT1, SLF1, SNAI2, SP100, SUPT16H, TAF9B, TAOK3, TCEA1, TERF2, TP53, TP73, UBA52, UBC, USP1, USP45, ZNF346
Column: mmc3.xlsx-Table_S4_DNA_damage_gene_sets-Unnamed_6
Caption: Supplementary data 3

Genes (77): ATM, BRCA2, CD74, CDK1, CDK2, CDK7, CDKN2A, CHEK2, CHRAC1, CXCL12, DCLRE1A, DDB2, DDX5, ELL3, ERCC1, ERCC3, ERCC4, ERCC5, ERCC6, ERCC8, FOXL2, FOXM1, FOXN3, GTF2H1, GTF2H5, GZMB, H1-4, HMGB1, HSPA1A, ING4, JMY, LIG1, LIG3, LIG4, MAGEA2, MDC1, MSH2, MSH5, MSH6, MSX1, NBN, NUPR1, PARP1, PARPBP, PMS2, POLD2, POLD4, POLE2, POLI, POLQ, POLR2F, PPP2CA, PPP4C, PSME4, PTTG1IP, RAD52, RBL2, RECQL4, REV3L, RFC5, RNF8, RPA1, RPS3, SMAD2, SOX4, SPRED2, SWI5, TAF9, TERF2, TOB1, TOP3A, TP53AIP1, TWIST1, UBA52, UBB, UBC, ZNF385A
Column: mmc3.xlsx-Table_S4_DNA_damage_gene_sets-Unnamed_7
Caption: Supplementary data 3

Genes (79): ALKBH2, ATM, BAX, BCL2L12, CCAR2, CDC45, CDK4, CRY1, CTBP1, CUL4A, CUL4B, DUSP14, EEF1E1, ELL3, ENDOG, ERCC2, ERCC4, ERCC5, FANCI, GADD45A, GADD45B, GSC, GTF2H2, GTF2H5, H1-5, H4C12, HIPK1, HIPK2, HUS1, ING2, LIG3, MDM2, MIF, MRE11, MRPS9, MUC1, NPAS2, NSMCE1, OGG1, PARP1, PARP3, PIDD1, PML, POLB, POLD4, POLE, POLE3, POLR2C, PPP2CB, PPP2R5C, PRMT1, PSMA1, RAD50, RAD51, RBX1, RELA, RFC3, RIF1, RPA2, RPA3, RPS27A, RPS27L, RTEL1, SENP2, SERPINB5, SIRT6, SMC3, SMYD2, SPRED1, SWSAP1, SYCP1, TAF4, TDG, TOP2B, TRIAP1, TRIM28, UBR5, XPC, XRCC4
Column: mmc3.xlsx-Table_S4_DNA_damage_gene_sets-Unnamed_8
Caption: Supplementary data 3

Genes (80): AEN, ANKRD1, APEX1, ATM, ATR, BRCA2, CCNG1, CDK1, CETN2, CHEK1, CHRAC1, COPS4, CSNK1D, CUL4A, DDB1, DDX5, DFFA, E2F3, E2F7, ENDOG, EPCAM, ERCC2, ERCC3, ERCC5, ERCC6, FAAP20, FAN1, GTF2H2, GTF2H3, GTF2H5, H1-1, HIPK2, KDM4D, LIG1, MDC1, MDM2, MLH3, MPG, MRE11, MSH3, MSH4, MSX1, MYO6, NBN, OGG1, PARP1, PAXX, PGAP2, PHLDA3, PIDD1, POLB, POLD4, POLR2K, PPP2R1A, PPP4R2, PRKN, PSMA2, RAD52, RAD54B, RCHY1, RFC2, RFWD3, RNF168, RPS27A, SFRP2, SIRT1, SUMO1, TAF3, TAF9, TAOK1, TERF1, TIGAR, TIPIN, TP53, TRIAP1, UBB, UIMC1, WEE1, XAB2, ZNF385B
Column: mmc3.xlsx-Table_S4_DNA_damage_gene_sets-Unnamed_9
Caption: Supplementary data 3

Genes (83): APEX1, ATM, ATRIP, AURKA, BABAM2, BCL2L1, BCL2L10, BRCA1, CBX8, CCNA2, CDK5RAP3, CHEK2, CNOT11, COP1, COPS7B, CPAP, CUL4A, CXCL12, DCLRE1C, DDB2, DNASE1L3, EEF1E1, EI24, EME1, ERCC4, ERCC6, EXO1, FBH1, FEN1, GTF2H1, GTF2H3, GTF2H5, H2AX, HELB, HIC1, HIF1A, HMGB1, HUWE1, IGFBP3, ING2, LIG1, MBD4, MDM2, MIF, MSH2, MSH3, MUTYH, NEIL3, NEUROD1, NSD2, NTRK3, PARPBP, PMAIP1, POLD1, POLD4, POLE, POLE3, POLR2E, PPP2R1B, PSMA1, PSMA3, RB1, REV1, RFC3, RINT1, RPA1, RPA3, SIRT6, SLX1A, SNAI1, SNAI2, TAF6, TAF9B, TAOK2, TAP1, TOP2A, TP73, TWIST1, UBC, USP10, XRCC1, ZMAT3, ZMAT4
Column: mmc3.xlsx-Table_S4_DNA_damage_gene_sets-Unnamed_10
Caption: Supplementary data 3

Genes (83): ABL1, ANKRD1, AQR, BRCA2, CASP2, CASP3, CCNB1, CDC25C, CDK2, CDK5RAP3, CDKN1A, CDKN2B, CETN2, CSNK1E, DDB1, DDB2, DDIT4, DNA2, DNASE2B, DUSP26, EP300, ERCC1, ERCC2, ERCC5, ERCC6, EXD2, FANCE, FBXO22, FEN1, GPX1, GTF2H1, GTF2H2, HIC1, HMGB1, HMGB2, IGFBP3, ING2, MAPKAPK2, MDM2, MIF, MSH4, MSX1, MUC1, NTHL1, OGG1, PARPBP, PLA2R1, POLD1, POLD4, POLE2, POLE4, POLK, POLR2D, PRIM1, PRKCD, PSMA2, PSMA4, PSMD10, RAD18, RAD51B, RBX1, RFC4, RMI1, RPA2, RPS27A, SIRT1, SP100, SPIDR, SPRTN, TAF9, TBXT, TDP1, THOC5, TP53, TRIP12, UBE2D3, UBE2V2, UIMC1, USP28, USP47, XPC, XRCC4, ZNF385A
Column: mmc3.xlsx-Table_S4_DNA_damage_gene_sets-Unnamed_11
Caption: Supplementary data 3

Genes (81): ANKRD2, APEX1, ATF3, BRCA1, BRCC3, BRIP1, CDC25C, CDK1, CDK7, CDKN1A, COPS3, DDB1, DYRK1A, ELL3, EP300, ERCC2, ERCC3, ERCC4, ERCC6, FANCG, FBH1, GADD45A, GTF2H2, GTF2H3, GTF2H4, H2AX, H4C16, HEXIM1, HIC1, HMGA2, HMGB1, ING2, KMT5A, KPNA1, LIG4, MDM2, MRE11, MSH4, NEK11, OGG1, PARP1, PCNA, PIAS4, PMS2, POLR2G, POLR2L, PPP1R13B, PRIM2, PRKDC, PRMT5, PSMA3, PSMA5, PTTG1IP, RBBP8, RBM38, RFC4, RFC5, RPA1, RPA2, RPA3, RPS3, RRM2B, SENP2, SFN, SNAI1, SOX17, SPIDR, TDG, TFIP11, TMEM109, TP53, TP63, UBB, UBE2N, UNG, USP28, USP7, WRN, XPA, XPC, ZNF830
Column: mmc3.xlsx-Table_S4_DNA_damage_gene_sets-Unnamed_12
Caption: Supplementary data 3

Genes (82): ADGRB1, ATRIP, BABAM1, BARD1, BRCC3, BRD4, CASP2, CDC25C, CDKN1A, CDKN1B, CETN2, CHEK1, CNOT8, DDB1, DDB2, DDX39B, DDX5, DNASE2, DTL, ERCC1, ERCC2, ERCC3, FBXW7, GADD45A, GRB2, GTF2H1, GTF2H3, GTF2H4, H2AX, HELB, HMGA2, HNRNPK, IKBIP, KPNB1, MAP4K4, MDM2, MIF, MLH3, MSH2, NSMCE2, PARP1, PARP2, PCNA, PMAIP1, PML, PMS1, PMS2, POLB, POLD3, POLD4, PPP1R13B, PSMA4, PSMA6, PTTG1IP, RAD50, RAD51, RAD51AP1, RAD51C, RB1, RBBP8, RFC3, RFC4, RPA1, RRN3, SIRT1, SKIL, SKP2, TAF1, TAF9, TBX6, TFAP4, TFIP11, TMEM161A, TP53, TWIST1, UBB, UBC, UBE2N, UIMC1, XPA, XRCC1, ZMAT3
Column: mmc3.xlsx-Table_S4_DNA_damage_gene_sets-Unnamed_13
Caption: Supplementary data 3

Genes (75): AEN, ATM, BABAM1, BATF, BLM, BNIP3L, BRCA1, CASP3, CD44, CD74, CDKN1A, CHD3, CREBBP, CUL4A, DCLRE1B, DDB2, DFFB, ERCC3, ERCC4, EXO1, FBH1, FEM1B, GADD45A, GML, GTF2H2, GTF2H3, GTF2H4, H4C11, HELB, HMGA2, HSPD1, ISY1, KAT5, LIG1, MDM2, MNAT1, MSH2, MSH3, MUC1, NBN, PCNA, POLB, POLD1, POLH, POLR1C, POLR2H, PPIE, PSMA5, PSMA7, PSMD10, PTTG1IP, RAD23B, RAD52, RFC4, RFC5, RPA2, RPA3, RPS27L, SETMAR, SLF2, SMAD3, SNAI2, SPIDR, TAF9, TAF9B, TFDP1, TIPIN, TOPORS, TP73, TREX1, UBA52, UBB, UBE2A, XPA, ZNF385A
Column: mmc3.xlsx-Table_S4_DNA_damage_gene_sets-Unnamed_14
Caption: Supplementary data 3

Genes (69): AKT1, ATM, BCL2L12, BLM, BRCA2, CCAR2, CCNA2, CD44, CDKN2D, CER1, CETN2, CHD5, CSE1L, DTL, EGFR, EI24, ERCC3, ERCC5, FANCL, FOXM1, GTF2H3, GTF2H4, HELQ, HIPK2, HMGB2, KDM1A, LIG1, MIF, MLH1, NEIL1, NHEJ1, NUDT16, PHLDA3, POLB, POLD1, POLD4, POLQ, POLR2A, PRKDC, PSMA6, PSMB1, RAD17, RAD23B, RAD51, RFC2, RFC5, RPA1, RPA3, RPS27A, SENP2, SERPINB5, SETMAR, SLX1A, SMC6, TAF4B, TFIP11, TIMP3, TNF, TP53BP2, TP63, TRIAP1, TRIM24, TRIP12, TWIST1, UBA7, UBB, XPA, XPC, ZNF385A
Column: mmc3.xlsx-Table_S4_DNA_damage_gene_sets-Unnamed_15
Caption: Supplementary data 3

Genes (60): ABRAXAS1, AP5S1, CCNO, CNOT7, CPAP, CSNK1D, DDB2, DICER1, ERCC1, ERCC6, FANCC, FGF10, GTF2H4, HELB, HMGA2, ING4, KDM1A, MAD2L2, MDM2, MMS22L, MNAT1, MRE11, MSH2, MSX1, MUC1, NPAS2, PCLAF, PCNA, PERP, PHLDA3, PMS2, POLD2, POLE2, POLR2B, PPM1D, PRKCD, PRKN, PSMA7, PSMB2, RAD23B, RAD51, RAD51AP1, RBX1, RNF138, RNF8, RPA1, RPA2, RPRM, SMARCAD1, SPRED2, SUMO2, TAF9B, TOPORS, TP53, TP53BP1, TRIAP1, TSC2, UBA52, UVRAG, WRN
Column: mmc3.xlsx-Table_S4_DNA_damage_gene_sets-Unnamed_16
Caption: Supplementary data 3

Genes (60): ATM, ATR, BCL2, BCL2L14, BRCA1, BRIP1, CCNE1, CD74, CDKN1A, CHD1L, CLU, CNOT2, CSNK1A1, DDB1, DDIT4, FANCA, FBH1, FGF10, HIC1, HMGA2, HNF4A, HUS1, LIG1, MSH6, NQO1, OGG1, PARP4, PCNA, PID1, PLK3, POLD2, POLD3, POLD4, POLN, POLR2C, POLR2I, POLR2J, PPM1D, PRKN, PSMB1, PSMB3, RBX1, RFC1, RFFL, RPA1, RPA2, RPA3, RPS27L, RRM2B, RTEL1, SENP2, SLX4, TAF9B, TIGAR, TNP1, TP73, UBE2V1, WRN, XPA, ZNF385D
Column: mmc3.xlsx-Table_S4_DNA_damage_gene_sets-Unnamed_17
Caption: Supplementary data 3

Genes (64): ABRAXAS1, ATF3, AXIN2, BDKRB2, BID, BLM, CDC7, DDB2, E2F2, E2F4, ELL3, FANCC, FANCD2, FHL2, FIGNL2, FOXA1, GTF2H1, GTF2H5, H2AX, HERC2, ING2, KAT5, MAD2L2, MDC1, MNAT1, MSH2, MUC1, NBN, NTHL1, P2RY1, PARP1, PARP3, PCNA, PERP, PLA2R1, POLD1, POLD3, POLE2, POLR2C, POLR2D, PPP2CA, PPP4R2, PRKDC, PRMT1, PSMB2, PSMB4, PTTG1IP, RAD17, RAD50, RBBP8, RCOR1, RFC3, RPA2, RPA3, RPS27A, RRM2B, SETD2, SUPT4H1, TDG, TREX1, TWIST1, USP10, XRCC1, ZNF385A
Column: mmc3.xlsx-Table_S4_DNA_damage_gene_sets-Unnamed_18
Caption: Supplementary data 3

Genes (59): ABL1, ACKR3, BAX, BCL2, BRCA1, BRCA2, CDK2, CETN2, CNOT6L, COPS3, COPS5, COPS6, CUL4B, EEF2, ERCC8, EXD2, EYA1, FANCD2, FGF5, FHIT, GADD45A, GTF2H1, GTF2H2, H4C5, HIPK2, HMGB1, KDM1A, KDM4D, LIG1, LIG4, MDM4, MIF, MRE11, NFKB1, NSMCE1, PARP2, PCNA, PIDD1, POLD2, POLD3, POLR2E, PSMB3, PSMB5, PSMD10, RBBP4, REV3L, RFC1, RFC5, RPA3, SIRT1, SLX1B, SYF2, TDG, TERF2IP, TP53I3, USP1, USP47, XRCC1, ZNF385A
Column: mmc3.xlsx-Table_S4_DNA_damage_gene_sets-Unnamed_19
Caption: Supplementary data 3

Genes (60): ABRAXAS1, APEX1, ARID3A, BAX, BCL2L12, BCL3, BLM, BRCA2, CUL4A, CUL4B, DCLRE1A, DDB2, DEK, DTL, EP300, ERCC8, FANCE, GTF2H2, GTF2H4, H2AX, H4C5, HIPK1, HSP90AA1, KDM1A, LIG1, MAPK14, MBD4, MLH1, MRE11, MSH3, MSX1, NFKBIA, PIAS4, PIN1, PMAIP1, POLB, POLD1, POLD3, POLE, POLR2F, POLR3GL, PSMB4, PSMB6, RBL2, RCHY1, RFC2, RNASEH2A, RPA2, RRN3, SESN1, SIRT1, SLX1A, SMC3, SNAI1, SUMO1, TERF2IP, TNFRSF1A, TP63, TRIAP1, UBE2I
Column: mmc3.xlsx-Table_S4_DNA_damage_gene_sets-Unnamed_20
Caption: Supplementary data 3

Genes (56): APBB1, APEX1, BLM, CHAF1A, CHEK1, CUL4B, DYRK1A, E2F1, E2F4, ELL3, ERCC4, ERCC5, FANCB, FDXR, FIGN, FOXM1, GPS1, GTF2H5, H4C8, IGFBP3, KAT5, LIG3, MDC1, MDM2, MIF, MSH6, MUS81, NACC2, NDRG1, NUPR1, PCNA, PGAP2, POLD1, POLD2, POLE2, POLK, POLR2D, POLR2G, POLR3C, PPP2R5C, PSMB5, PSMB7, RAD50, RBBP8, RFC4, RIF1, RNF138, RNF144B, RPA2, SIRT1, SNAI1, TP53BP1, TRIM22, UBA52, UBB, USP1
Column: mmc3.xlsx-Table_S4_DNA_damage_gene_sets-Unnamed_21
Caption: Supplementary data 3

Genes (56): ARRDC4, ATM, BABAM1, BRCA1, CDK5RAP3, COPS8, CXCL12, DDB1, DTL, E2F7, EP300, ERCC2, ERCC4, FAAP20, FANCF, FBXO31, GTF2B, GTF2H1, HMGB1, HNRNPK, ING2, KASH5, KAT5, MIF, NUPR1, PAXX, PIDD1, POLD3, POLE, POLG, POLL, POLR2A, POLR2B, POLR2H, PSMB6, PSMB8, PSME3, RAD23A, RFFL, RPA2, SETD7, SETMAR, SIRT1, SLF1, SMYD2, SSBP1, TERF2, TEX15, TP53, TP53AIP1, TP53INP1, UBB, UBE2N, XPA, XPC, XRCC4
Column: mmc3.xlsx-Table_S4_DNA_damage_gene_sets-Unnamed_22
Caption: Supplementary data 3

Genes (58): ABL1, ATP23, ATR, B3GNT2, BABAM1, BCL2L12, BRIP1, CASP1, CASP2, CASP3, CHD1L, COPS8, ELL3, ERCC8, FANCB, FANCG, FBH1, FIGNL1, FOXM1, FZR1, GTF2H3, GTF2H4, MDM4, MGMT, MRPS11, PARP1, PARPBP, PAXIP1, PCNA, PLK2, PMAIP1, POLD1, POLD2, POLE2, POLI, POLR1D, POLR2B, POLR2G, POLR2I, PPP1R13L, PSMB7, PSMB9, PYCARD, RBBP8, RPA1, RPA2, RPA4, SAT1, TDG, TRIAP1, TRIM32, UBC, VCP, WDR48, XPC, XRCC5, XRCC6, ZMAT4
Column: mmc3.xlsx-Table_S4_DNA_damage_gene_sets-Unnamed_23
Caption: Supplementary data 3

Genes (58): ALKBH3, ANKRD1, BLOC1S2, BRIP1, CCAR2, CCNH, CDKN2A, CDKN2D, CEBPG, CNOT2, ERCC2, EXO1, FANCD2, H2AX, H4C1, HINT1, HMGN1, KAT5, KDM1A, KDM4D, MCL1, MMP2, MNAT1, MSH4, NCBP2, NFKBIB, PALB2, PGAP2, PLK5, PML, POLD2, POLD4, POLI, POLM, POLR2A, POLR2C, POLR2J, PSMB10, PSMB8, RBX1, RFC1, RFC2, RNF168, RNF34, RPA1, RPA3, RPA4, RUVBL2, SIRT6, SLF1, TERF2, TEX15, TP53I3, TP63, TRIM29, UBE2V1, XRCC1, ZSWIM7
Column: mmc3.xlsx-Table_S4_DNA_damage_gene_sets-Unnamed_24
Caption: Supplementary data 3

Genes (52): AEN, ATM, BCL2L12, BID, BRCA1, BRD4, BRMS1L, CCNA2, CD44, CHD1L, CNOT7, DDB1, DDIT4, DYRK2, ERCC6, FAAP20, FANCA, FEN1, FIGN, GTF2H5, GTSE1, H4C15, HMGA2, INIP, LIG3, MDC1, MSH5, NELFE, PLK1, PLK3, PMAIP1, POLD2, POLE, POLQ, POLR2B, POLR2D, POLR2K, PSMB9, PSMC1, RAD9A, REC8, RFC1, RPS27L, TAF11, TIGAR, TP53BP1, TPT1, UBE2B, UBE2N, XAB2, XPC, ZNF385C
Column: mmc3.xlsx-Table_S4_DNA_damage_gene_sets-Unnamed_25
Caption: Supplementary data 3

Genes (48): ACKR3, BCL2L11, BRCA2, CBLB, CD74, CDIP1, CHEK1, CLU, CNOT6L, CNOT9, DDB2, FAN1, GTF2F1, GTF2H2, KDM1A, KDM4D, MRPS26, MSH2, NBN, NEIL3, NEK6, PIDD1, PML, POLD1, POLD4, POLE2, POLR2C, POLR2E, POLR2L, PPM1D, PSMB10, PSMC2, RFC3, RNF8, RPA1, RPS27A, RPS27L, SIRT1, SMC6, SMUG1, SMYD2, TMEM109, TP73, TRIM28, UBE2T, XPA, XRCC4, XRCC6
Column: mmc3.xlsx-Table_S4_DNA_damage_gene_sets-Unnamed_26
Caption: Supplementary data 3

Genes (50): ANKRD1, AQR, ATP23, BDKRB2, CCP110, CD44, CDK2, CDKN1A, COP1, DCLRE1B, E2F4, E4F1, EME2, ERCC1, ERCC5, FOXO3, FOXO4, GPS1, H4C13, HNRNPK, IFI16, KMT5A, NSMCE1, OTUB1, PCBP4, PMS2, POLR2D, POLR2F, PRKCG, PSMC1, PSMC3, RCHY1, RFC4, RNF111, RPA1, RPA2, RPA3, SETD9, SFRP2, SPRED2, TCEA1, TDG, TERF2IP, TNFRSF10D, TP73, UFD1, XAB2, XPA, XRCC6, YWHAB
Column: mmc3.xlsx-Table_S4_DNA_damage_gene_sets-Unnamed_27
Caption: Supplementary data 3

Genes (46): ABRAXAS1, ACKR3, APEX2, BOK, BTG1, CEBPD, CRADD, CUL4B, DYRK1A, EP300, ERCC4, FIGNL1, GADD45A, GTF2H1, HIPK1, KDM1A, KMT5A, LIG1, MGMT, MUC1, MUTYH, NBN, NPM1, PCNA, PERP, PNKP, POLD1, POLR2E, POLR2G, PSMC2, PSMC4, RAD54L, RCHY1, RPA3, RPS27A, SHISA5, SNAI2, TOP3A, TRIM28, UBB, UBE2V2, UIMC1, WRN, ZBTB32, ZNF830, ZSWIM7
Column: mmc3.xlsx-Table_S4_DNA_damage_gene_sets-Unnamed_28
Caption: Supplementary data 3

Genes (45): APTX, ATM, BABAM2, BAX, BRCA1, CCNB1, CENPE, CHD1L, COPS6, DCLRE1C, DEK, ERCC1, EYA3, FANCD2, GADD45A, GADD45G, H4C5, LIG3, NPM1, NSD2, OGG1, PARP1, PCNA, PGAP2, POLD2, POLR2F, POLR2H, PRMT5, PRMT6, PSMC3, PSMC5, RPA3, RRP8, SLF1, SP1, SUMO3, TEP1, TP53, TRIM32, TXNIP, UBE2T, USP47, XPC, XRCC2, ZNF385A
Column: mmc3.xlsx-Table_S4_DNA_damage_gene_sets-Unnamed_29
Caption: Supplementary data 3

Genes (47): APEX2, BBC3, BCL2A1, BCL3, BRCA1, BRD4, CD74, COIL, EI24, EP300, ERCC2, ERCC4, FANCG, GTF2H1, HUS1B, KAT2B, KAT5, MCM8, MLH3, MSH2, NABP2, PML, POLE, POLR2G, POLR2I, POLR2K, PPP4R2, PRKAG1, PRPF19, PSMC4, PSMC6, RFC2, RMI2, RNASEH2B, RNF168, RNF8, RPS27A, RPS3, SLC19A2, SMC1A, STK11, TCEA1, TOP3A, TP73, UBA52, UBC, UBE2V2
Column: mmc3.xlsx-Table_S4_DNA_damage_gene_sets-Unnamed_30
Caption: Supplementary data 3

Genes (48): APBB1, APEX1, BABAM2, CCNH, CLSPN, DAAM1, DNAJA1, E2F1, ERCC1, GTF2H1, GTF2H2, GTF2H3, GTSE1, H4C8, IER3, INO80, MAD2L2, MAPKAPK5, MSH3, NPLOC4, NTHL1, PCNA, PMAIP1, POLD1, POLD4, POLR2H, POLR2J, PPP1R13L, PRKAB1, PSMC5, PSMD1, RAD51, RFC1, RNF8, SESN2, SLC30A9, SNW1, SWSAP1, TP53BP1, TPT1, TRIP12, UBC, UBE2V2, UBR5, UNG, WRNIP1, XRCC6, ZMAT1
Column: mmc3.xlsx-Table_S4_DNA_damage_gene_sets-Unnamed_31
Caption: Supplementary data 3

Genes (44): ABRAXAS1, ACTR5, APBB1, ATM, ATRX, BAG6, CEBPG, CSNK1G1, DCP1B, DYRK2, E2F2, EYA3, FAN1, FANCE, FANCI, FGF10, FOXM1, GATA1, GINS4, GTF2H3, HELB, KAT6A, MSH6, NEIL2, NELFB, PAXIP1, PCBP4, POLD3, POLR2A, POLR2I, POLR2K, PSMC6, PSMD2, RFC3, RPA2, RPA3, RPS3, SIRT1, SLX4, TP53, TYRP1, UBA7, UBE2I, USP28
Column: mmc3.xlsx-Table_S4_DNA_damage_gene_sets-Unnamed_32
Caption: Supplementary data 3

Genes (41): ATR, BRCA1, BTG2, CDC14B, CEBPZ, CHEK2, COP1, DDB1, E2F8, ERCC1, ERCC3, FANCM, FEN1, GTF2H4, HMGA2, MICA, NACC2, NOTCH1, OGG1, PDK2, PNKP, POLK, POLN, POLR2F, POLR2J, POLR2L, PRPF19, PSMD1, PSMD3, PTTG1IP, RFC2, RIF1, RMI2, RPA2, SOX4, SPIDR, TP73, TRIM25, TTC5, UBE2N, ZNF385A
Column: mmc3.xlsx-Table_S4_DNA_damage_gene_sets-Unnamed_33
Caption: Supplementary data 3

Genes (44): AMER1, BRSK1, CDIP1, CDKN1A, CHEK2, CNOT6, EGFR, ELL, FBH1, H2AX, HLTF, HMGA1, KAT8, LIG1, MAD2L2, MIF, MLH1, MRPS35, NEIL2, NFYB, NTHL1, NUDT16, PGAP2, PLAGL1, PML, POLB, POLM, POLR2K, PSMD2, PSMD4, RAD51, RCHY1, RNF168, RRAD, SESN3, TAF9, TRIM28, UBA52, UBE2NL, UVSSA, XAB2, XPC, XRCC3, ZMAT3
Column: mmc3.xlsx-Table_S4_DNA_damage_gene_sets-Unnamed_34
Caption: Supplementary data 3

Genes (40): APEX1, BCL2L1, BCL3, BRCA1, CHEK2, CNOT4, CNOT6, DAXX, DCXR, E2F2, ERCC2, ERCC8, GINS2, GXYLT1, H4C4, MUTYH, PAXX, PCNA, PIAS4, PLAGL1, POLD1, POLD2, POLD4, POLR2L, PSMD3, PSMD5, RAD51AP1, RAD51D, RAD9A, RNF34, SLX1A, SMC5, TAF10, TAF12, TMEM161A, TNFRSF1B, UBC, UBE2V2, USP43, XPA
Column: mmc3.xlsx-Table_S4_DNA_damage_gene_sets-Unnamed_35
Caption: Supplementary data 3

Genes (39): APAF1, APBB1, BAX, BLM, BOK, BRCA2, DYRK2, EXO5, GTF2H2, H1-4, JMY, KDM4D, MSH3, NACC2, NBN, NHEJ1, NINJ1, PARP1, PCNA, PMS1, POLH, PSMD4, PSMD7, PYCARD, RAD52, RFC1, RFC2, RNF8, RRM2B, SLF2, SMC5, SNW1, SPIDR, SUMO3, TFIP11, UBC, XAB2, XRCC1, ZBTB32
Column: mmc3.xlsx-Table_S4_DNA_damage_gene_sets-Unnamed_36
Caption: Supplementary data 3

Genes (39): BTG2, CBX8, CDKN2A, COPS7B, CRADD, ERCC3, EYA3, FANCF, FOS, GINS2, GTF2H1, H2BC3, H4C15, KDM4D, LIG1, LIG4, MAPKAPK5, MLH1, MSH2, NSD2, POLB, POLD1, POLD4, PSMD5, PSMD8, RAD18, RFC3, RFC5, RNF20, RPS3, SIRT1, SIRT6, SOX4, SUPT5H, THOC5, TP73, TTC5, USP47, WDR33
Column: mmc3.xlsx-Table_S4_DNA_damage_gene_sets-Unnamed_37
Caption: Supplementary data 3

Genes (35): ATP23, BAG6, BCL2L12, CDK7, DTX3L, ERCC1, H3-4, HIPK2, HMGA2, ISY1, LIG3, MNAT1, PCNA, POLE4, PRKCG, PSMD14, PSMD7, PSMD9, RAD23B, RAD51D, RBBP7, RFC4, RPA2, RPA3, RPL5, RRM2, S100A10, SMUG1, TENT4A, TEX12, TRIAP1, TRIM32, UBE2V2, UNG, ZBTB1
Column: mmc3.xlsx-Table_S4_DNA_damage_gene_sets-Unnamed_38
Caption: Supplementary data 3

Genes (36): BANP, CCNH, CD44, CDKN1A, CHEK2, CNOT12, COPS7A, DCLRE1C, EEF1E1, EYA3, FBXW7, HUS1B, LIG1, LIG4, MAEL, NEIL1, NEK11, NSMCE2, OTUB1, PMS2, POLL, PSMD10, PSMD8, PYCARD, RAD51C, RFC2, RFC5, RIF1, RPA3, RPL11, RPS27A, SIRT6, SMARCA4, SNAPC5, TWIST1, ZMAT1
Column: mmc3.xlsx-Table_S4_DNA_damage_gene_sets-Unnamed_39
Caption: Supplementary data 3

Genes (34): ATM, BAK1, BBC3, CDC25C, CDKN2A, CUL4A, DCLRE1B, DDX39B, DMC1, E2F1, ERCC1, GTF2H3, HIC1, HIPK2, KDM1A, LIG3, MGMT, MPG, PCNA, PLK3, PML, POLN, PRKCD, PSMD11, PSMD9, RFC3, RPA1, RPS27A, RTEL1, SSRP1, TDP1, TPT1, UBE2F, UBE2NL
Column: mmc3.xlsx-Table_S4_DNA_damage_gene_sets-Unnamed_40
Caption: Supplementary data 3

Genes (34): CUL4B, EP300, ERCC4, GADD45A, H2BC14, ISG15, JUN, MNAT1, NSMCE4A, PARP3, PHF21A, PLK3, PRPF19, PSMD10, PSMD12, PTPA, RAD23B, RFC2, RFC3, RFC4, RFC5, RNF138, RPA2, RPS27A, RTEL1, SIRT1, STK11, SUMO3, TMEM109, TP53BP1, USP10, WWOX, XPC, ZSWIM7
Column: mmc3.xlsx-Table_S4_DNA_damage_gene_sets-Unnamed_41
Caption: Supplementary data 3

Genes (33): AK1, ATM, BABAM1, BCL2L2, CARM1, CCNB1, CDK1, CTLA4, DDB1, ERCC8, GSK3B, H2BC15, HERC2, MCM8, MDM2, MPG, PML, POLE, POLQ, PRPF19, PSMD11, PSMD13, RFC5, RPA2, RPA3, SFPQ, SLX4, TMEM109, TNFRSF10B, TWIST1, UBB, UBE2I, WNT1
Column: mmc3.xlsx-Table_S4_DNA_damage_gene_sets-Unnamed_42
Caption: Supplementary data 3

Genes (33): ACKR3, ALKBH7, ATM, AURKA, BRCA1, CASP9, CCNH, CDKN2A, CEBPG, COPS2, DDB2, ELOA, FBXO11, FHIT, H3C4, MRE11, MSH2, NHEJ1, NUAK1, PCNA, POLE, PSMD12, PSME1, RAD51AP1, RGCC, RPA1, SLC30A9, SMC5, SNAI2, SPATA22, TRIAP1, USP10, VCAN
Column: mmc3.xlsx-Table_S4_DNA_damage_gene_sets-Unnamed_43
Caption: Supplementary data 3

Genes (32): ABRAXAS1, AKT1, BAK1, CDKN2A, DCLRE1B, DUSP1, DYRK1A, GADD45A, GTF2H4, GTSE1, ID2, ISG15, MNAT1, MUTYH, NFATC4, PERP, PSMD13, PSME2, RAD52, RAD54L, RAD9A, RBM38, RNF168, RPA2, RPS6KA6, SPRED1, STK11, TAF12, UBC, UBE2N, USP7, XRCC5
Column: mmc3.xlsx-Table_S4_DNA_damage_gene_sets-Unnamed_44
Caption: Supplementary data 3

Genes (34): CCND2, CCNH, CDKN2A, CEBPG, CHD4, CNOT8, DCLRE1C, EYA1, FANCI, GINS2, GTF2H3, IFI16, IKBKG, ITPKC, NBN, NELFCD, NPM1, POLK, PSME1, RPA1, RPA3, RPS27A, SFN, SIAH1, SLX1B, SLX4, SPRED1, TAF9, TCEA1, TP63, TRIM25, UBR5, ZMAT1, ZNF385D
Column: mmc3.xlsx-Table_S4_DNA_damage_gene_sets-Unnamed_45
Caption: Supplementary data 3

Genes (30): ABL1, APAF1, ATM, ATR, CCND1, CCNH, CIDEB, CLU, COP1, DAXX, ERCC1, HMGA2, ING5, ITPR1, MRE11, MUTYH, PGAP2, PSME2, RBBP8, REV1, RPA2, RPS27A, SLX4, SYCP1, TAF13, TP53, UBE2N, USP43, XRCC4, ZNF385C
Column: mmc3.xlsx-Table_S4_DNA_damage_gene_sets-Unnamed_46
Caption: Supplementary data 3

Genes (29): ABL1, BAK1, BCLAF1, CD82, CDC5L, CDKN2D, CNOT10, COPS7A, DMAP1, EEF1E1, FGF10, H4C9, KMT5A, LCE1E, NTHL1, PDGFA, PIAS4, RBBP8, RFC2, RFC5, RPS27A, RPS27L, SETD7, SHISA5, TAF6, TIGAR, TP63, UBC, ZMAT3
Column: mmc3.xlsx-Table_S4_DNA_damage_gene_sets-Unnamed_47
Caption: Supplementary data 3

Paper: PMC8320614 (part 1 of 2)
